Gene lists read by software from the paper's tables and supplementary files (Rummagene). Names were converted to human gene symbols, whatever the organism studied; row order is not kept.

Genes (1040): VPS18, ZNF391, MANBA, GSPT1, NEURL1B, C1GALT1, GATAD2B, EPC1, HFE, SPAG16, ATP9A, GRINA, APEH, RNF145, IP6K3, SNX24, BRD7, MDK, RND1, VWA3B, OCIAD2, MADD, ZNF358, HSPA4, MTHFSD, OGFRL1, GAS2, CABCOCO1, SLC27A6, MR1, SPINT1, CFAP54, BCL2L1, NR3C1, SPTSSA, CASR, RRAD, ZFP36L2, MMP26, TMEM222, MECR, UBL3, PER3, ARMS2, NACAD, ADO, MAP3K20, TMEM229B, PNPT1, MFSD6, ZBTB43, PCSK2, C22orf31, MICAL3, SYT1, ZC3HC1, STRN3, ARL6IP4, CCN3, FEM1A, ARNT2, EEF1A2, SLF2, IGF2, P2RY6, AKNA, ARHGAP29, CBFA2T2, ZGLP1, PTH1R, FHL5, SRR, CCDC141, TBC1D32, SMARCD1, CEP170, PHLPP1, URI1, ATP2B1, RNF168, ENTPD4, DPF3, DLG1, CDKAL1, MED22, MAST4, PRSS53, MIER3, PRKCZ, BTBD10, NAGPA, WBP4, MBNL2, ERAP2, SLC4A7, SOX6, STRC, CYP2C8, VLDLR, HTR4, STYX, SOX5, PRMT9, DNAJC27, PRKCA, THBS2, ADGRL4, STX10, LRRC32, PPFIA4, ANGPT2, TCEA2, LTO1, JAKMIP3, SLC9A3, SNX31, ITGB5, MAP3K13, FIGN, VWA2, ST3GAL5, LSP1, ZNF335, RNF4, PDE3A, INSR, RAPGEF3, PREX1, MERTK, NAA38, HSF2BP, TCF21, PEX11A, ELOVL6, FBXO17, TOP3A, WASL, SURF1, CWF19L2, KANK2, ZFHX3, PHOSPHO1, PDE5A, COL4A1, PRKD3, PRXL2A, PLCXD2, ATP12A, ZNF263, SORCS3, PRKAA2, LRP5, RAB3D, MRTFB, NR2F6, COG2, HOXA5, NEK10, STK33, FIP1L1, PXMP4, SUCO, ELP4, SLC7A1, ZKSCAN1, RASA2, PPDPF, GRHL2, CHRNA5, PHYH, CFL2, ATG7, PDE3B, CALB1, ADRA1A, BTN3A2, SPATA17, CTSD, CFL1, MAD2L2, METTL15, RBM24, GPD1, DCBLD1, FOXD2, DIMT1, TMEM176A, PINX1, PHETA1, CYTH1, TBX15, COL17A1, CEBPZ, LMOD2, GUCY1A1, MEX3C, HEATR5B, MTMR7, BDNF, LEF1, CLCNKA, TMEM163, MST1, FES, TSPAN14, NEDD4L, SEC11A, CTSZ, UBXN7, TPRA1, SCAMP1, CYP2C18, TEX14, DOCK8, CDK2AP1, HAAO, SLC39A5, ERG, POC1B, MED19, CDKN1B, ARHGAP42, SRRM1, ARHGAP32, PKP4, GHR, ADRA1B, COX19, CLASRP, BCAR1, SVEP1, PMF1, NOD2, TASOR, RAD51B, LRRC10B, GRB14, ZFP91, CHAC1, TRIM13, AXL, SAMD5, C1orf21, LMF1, HAUS8, SEMA4G, KIAA0040, NCOR2, JARID2, BMAL1, SLC5A4, DDHD2, MTAP, MKLN1, SCMH1, ULK4, DTHD1, KLF7, ACTN1, DES, ELF1, LAYN, PPM1E, TBX4, SERP1, EXOC6B, DSTN, RNF169, SLC12A5, ETS2, CACNA2D4, ANKRD36C, SCN8A, YES1, TRIM36, NSG2, MCC, NPAS1, SEM1, PARP4, NBEAL1, NKD1, GPX1, LRPPRC, IPO11, RGMB, GUCY1A2, MDM4, MT1H, TRPC4, GIMAP7, LYRM1, ZZEF1, MRPL55, HOXB8, CACNB3, SLC2A12, TSPAN13, JCAD, PRL, RALGPS1, CDK1, ABCB8, PLEKHF1, NCALD, CTNNB1, NBN, NAV1, ADAMTS9, FCMR, RHOB, GTF2B, KRT8, DYNLT2B, JHY, MME, AXDND1, PALM2AKAP2, GPATCH2, CD36, AKAP13, FOXC2, IRX1, DNER, ARL15, FOXD4L1, FAM76B, TRIM8, ENPEP, NTN5, SLC35F1, LARGE1, NMT1, DNAH12, DENND6A, CALCA, IGFBP3, JAG1, TIGD2, EBF2, ISL1, COX14, EDEM3, ZNF672, PLCE1, CHCHD1, TRIM38, SMIM22, NFKBIE, FITM2, PLEKHH2, CDC5L, LXN, IFIT5, ADK, CYP2R1, LRRC8C, TWIST2, ERLIN1, FUBP1, RFTN1, MKRN1, SERTAD2, SPATA2L, VGLL4, DOCK3, PEX14, NEXN, CHST5, ARHGEF26, MN1, SOCS2, MYOZ1, ACTMAP, MYB, HIPK2, CHD8, PNMA2, SF3A3, CEP120, SDCCAG8, LDAH, HERPUD2, RPS28, TMEM161B, RERG, SEMA3C, GMDS, GAPT, RBM6, ESRRG, FBXO36, UGP2, NFATC4, PLEKHG1, OR51E1, ZPR1, SLC17A4, SHKBP1, HSP90AB1, HERC3, USP36, ARL5B, DCAF4, NTF3, DBR1, ALS2CL, ANKRD46, NPR3, CES2, ADCY3, CLP1, USP38, SLC5A3, FGR, SYNE1, IFT38, SEPTIN9, ACE, TSHZ2, UTS2, LMOD1, BLOC1S3, THSD4, SIRT4, TSC22D2, ATP2A3, ZNF783, FDFT1, TREX1, EPAS1, ZFAT, PIAS1, XAB2, NRCAM, CTDNEP1, LGR4, CEP152, LDLR, ANK3, TIAL1, RAB3C, ASIC4, MAD1L1, CFAP43, THEM6, CHRNB1, NFKB1, SLC14A2, PEX3, TRIB1, BICC1, GTPBP3, ARAP2, AHI1, CUBN, XPO1, NTHL1, PPP2R2A, ACVR1C, UBE2E2, MXI1, RERE, TET1, ZNF100, NSMCE2, PDGFRL, ABCD3, SLC24A3, NDUFA7, KDM4B, CHDH, PIK3R1, RPS26, NGF, ZNF589, TP53BP1, LANCL1, TBC1D19, PPP2R2D, DPYSL2, ACP2, TUBA8, MEF2C, TAF6, SDHAF2, GMPPA, WNT2B, FAM13A, PELP1, PTK2, SLC68A1, MEX3A, ALG9, MICU2, TCF7L1, COQ5, RPL26L1, PDE10A, AP4S1, HDGFL3, ATP10A, TBX2, ZNF165, BBOX1, MRPL52, YEATS4, HSD17B6, IBA57, PDXK, MILR1, NAA16, FBF1, SLC22A4, NRBP2, CD180, SLC11A2, HELLS, MTRFR, GYS1, ESR1, RHCG, RABGGTA, CREB3L1, PRELID1, PODXL, CTAGE1, THADA, SNF8, ZFPM2, GADD45GIP1, CLCN6, FAF1, BCL2, RGS17, NSUN6, GTF2E2, RPL6, CEP85L, DCLK2, AIG1, TTN, SECISBP2L, GPR137B, C3orf49, DMAC2L, DUSP6, UFL1, MLXIPL, ACVR2A, POC1B-GALNT4, WDR12, SLC25A37, TUBGCP4, RYK, PEX26, PLEKHA7, TNNT3, TDO2, BANK1, SFR1, PCDH18, FGGY, ZC3H4, RPL27A, FADD, FOSL2, GBP3, GNB4, CCDC178, MED13L, ADM, CD247, TOX4, DGKB, PRKN, SNX8, TXN2, LSM1, OSR1, SCYL1, ZNF704, SHBG, FOXP1, TRIP6, C12orf75, ARHGAP44, SMNDC1, ADCYAP1, SAYSD1, XPR1, PLPPR2, CAND1, AMBRA1, ARFGEF2, HNF1A, FNDC3B, IL17RB, TAMM41, GAB2, ITPR2, SBF2, MESD, UCKL1, GIMAP5, TEPSIN, ARHGEF16, CH25H, ATG9B, CFAP36, APOLD1, TCF4, PUM2, ZFAND1, TCIRG1, NOX4, EML1, FAAP20, BAG5, TYR, TNS1, PIGV, TTC1, PRDM16, TMEM131, H2AZ2, ATP13A3, COL4A2, UFSP1, ALDH2, COL21A1, WNT9B, GPR20, STN1, NSUN7, GNA12, DPEP1, FGF18, HHIPL1, PKHD1, MXD3, NMB, STEAP1, DGKG, TRIM47, BRSK2, QKI, SLC16A1, CCNE1, BAMBI, C19orf47, PLCG2, STBD1, TPD52L2, C17orf75, METRNL, GDAP1L1, UBE2D3, NAA60, NDUFS3, ANAPC5, MEF2A, KANK1, PLSCR3, BAZ1A, PLA2G4B, MRPS14, SHROOM3, BNIP3, OXA1L, CDC37, SETBP1, CNTN3, ZCRB1, SMARCAD1, ACMSD, WARS2, ABHD17C, MGRN1, PBX1, CALCRL, LYZ, GIMAP4, RPUSD2, NCR3LG1, ATP13A1, PRDM8, FRK, PACRG, CENPW, TMEM141, CLN8, DIABLO, ARHGDIB, FAM163A, TBX3, HRCT1, BRMS1L, STMN3, PDCD11, JRKL, BORA, FGF5, RAPGEF4, LAMA1, DDI2, TP63, SHC4, PDE1A, GOPC, OXNAD1, MYNN, PLCB1, PDLIM5, CALHM2, ZBTB24, PIEZO2, CD96, RANBP17, MRPS31, ZBTB38, CREB3L4, RNF25, SLX4IP, PLEKHA6, CPEB4, PPM1B, MRPL23, H2BC15, PLK2, CIMIP2C, SEC14L1, AAMDC, SLC22A5, PTPN3, ALDH3B1, PFKFB2, THOC7, PLEKHH1, GNGT2, TENT5A, PAPPA, LRIG2, POLI, SKAP1, FOLH1, FBXO41, CACNB2, HSD17B14, B3GNT4, HECTD4, AQP11, ARHGAP25, APOC3, MAP3K1, AGPAT4, KNSTRN, PARN, RPRML, ADRB1, PSMD7, UNCX, HOXC6, BEND7, ARHGAP24, KLHL38, GAN, HTRA1, GLI2, RGS6, ADAM17, DCP1B, USP34, PCNX4, HOXC8, COX8A, SKAP2, NME6, KCNK5, CYP2U1, FGF9, CCDC174, AEBP2, SLC35F6, PAPPA2, RSRC1, OCIAD1, ANKDD1B, NRIP1, TUBB1, RAPGEF5, CHMP4C, NTN4, SYNGR3, OSBPL9, OXER1, ZSCAN16, PPP1R15B, MTHFD1L, FGD5, METTL21A, FAM219B, TSNARE1, ABLIM3, GVQW3, TEX2, ANTXR1, TERF2, TGFB1, ODAD2, REEP3, SETD9, JMJD1C, NPNT, CTSO, CPSF3, TFAP2B, POFUT4, FANCF, CLOCK, TFDP1, NAB1, SELENOK, TNKS, ITGA9, GAPVD1, ARHGEF10, ADAMTS8, MOV10, ZNF709, SENP7, MRPL14, MRAS, GRB10, SV2B, PDZK1, SGIP1, ARHGAP15, SEC31B, LCORL, ZNRF3, KDM2B, FERMT2, PABPC4, GJA1, AP5B1, FBN2, WAC, SDHA, RRP1B, PRDM6, STIL, VPS29, CAPG, POC5, LGALS3BP, NR2F2, MAPKAP1, TSHZ1, DNAAF8, MLXIP, OAF, NDUFB2, LFNG, ANO1, ERI1, HDAC9, FAM43A, MRPS6, DLX5, NSF, ZNF174, RBM33, PAX6, UBASH3B, BCKDHB, FAM178B, UQCC2, POLG2, SOAT2, MUSK, CYB561, GIMAP8, SLC25A16, TP53INP1, LIN7C, CYP2W1, UBE2E3, MYO15A, CLINT1, AMPD3, ASXL3, ASGR2, COX4I2, WEE1, CDC42SE2, NUP93, PREX2, CAP2, CLIC4, HIVEP3, H2BC4, CHD6, DEPP1, FBXO38, EIF2AK4, SLK, CMPK1, GPBP1, RASGRF1, P2RY2, TRDMT1, JMJD7, MAP3K10, CEP131, PCDH17, SWAP70, CYP1A1, TMEM221, PKD1, SMOX, MAST1, SH3PXD2A, ACTR1A, CYTIP, SENP2, SNAP25, PANK2, KLF5, TM6SF1, TBX18, LRRC34, PRADC1, PTPRD, LDAF1, AQP4, RXFP2, EIF5, MAP6D1, TTC39A, PTP4A3, CDH13, TRIM32, ZNF462, UMODL1, SLMAP, RSL1D1, ENPP2, SMOC1, MICAL1, CENPV, CACNA1D, AKR1B15, CITED2, RELT, YEATS2, CADM2, CHRDL2, CARF, STARD6, STIM2, ETNK2, LHFPL2, TSPAN1, TMEM184C, HDAC4, ARHGEF25, MZT1, TSC2, UMOD, SLCO3A1, GPR137, CDK11A, ZNF365, RNF32, COBLL1, CHKA, HOXB7, ELK3, UPF3A, SOS2, CCND1, COPRS, CETN3, BTBD3, FBN1, WDR7, QTGAL, TSHZ3, FOXD4, PRKCE, MAP2K1, CCNYL1, SLC8A1, PIK3R3, RHOT2, STK32C, NDFIP1, ZNF831, KLF2, RBM47, RNF40, YWHAH, ALOX15, CRIP3, DENND2B, MECOM, ZNF423, PHLPP2, FAM91A1, IRAK1BP1, ZBTB46, FAM162A, TSPAN2, ORM1, POSTN, WDR73, MYH9, PPM1A, MKKS, ITPR3, BLOC1S5, RASIP1, MAML2, ANKH, ANO8, LAMC2, CACNA1C, TIE1, RELA, AHRR, MAPK4, CASP9, SURF2, FOXC1, MSI1, WNT3, TMEM165, DNM3, ADAMTS3
Column: 13073_2025_1472_MOESM1_ESM.xlsx-Table_S10-ENSEMBL_id_protein

Genes (1036): TSPAN14, ARL5B, CHRDL2, BAZ1A, AHI1, RGS17, ARHGEF26, RNF32, CDC42SE2, TSC22D2, SLC4A7, PABPC4, CCDC174, LTO1, TCF21, MN1, ZC3H4, CEP170, PRKCA, NRBP2, LAMA1, PAPPA2, JAG1, ADCY3, MLXIP, PRKN, TPD52L2, AHRR, ZGLP1, TUBA8, RNF145, TP63, PLEKHA6, PLCE1, TMEM184C, TRIM8, ODAD2, FHL5, SOAT2, FAF1, ADRA1B, FAM13A, GDAP1L1, FANCF, TMEM141, FOXD4L1, TBC1D32, CHD6, DIABLO, NAA38, BBOX1, ZFAT, SYNGR3, CYP2C8, VPS29, CFL2, HAAO, PPM1E, CYP2W1, PDE3B, ACTR1A, PDZK1, SURF2, SPATA17, ALOX15, JAKMIP3, HOXB8, SMOC1, VWA2, ATP2A3, POC5, MST1, ABCD3, B3GNT4, PIAS1, GTPBP3, CTNNB1, NRCAM, NSMCE2, ITPR3, PKD1, RXFP2, DLG1, RPRML, SCYL1, ZNF709, CHST5, MZT1, FIGN, POC1B-GALNT4, NSUN6, TUBGCP4, CHCHD1, RFLNA, RPL26L1, SLC68A1, DPEP1, HFE, TMEM161B, PTPRD, EXOC6B, SPAG16, MXI1, GTF2B, PPP2R2A, NMT1, CTAGE1, FGF9, ARHGEF16, NME6, SERTAD2, RERG, RAD51B, GHR, MECR, TSPAN13, RERE, ZNF423, PTK2, FBXO41, SF3A3, PODXL, LAYN, UTS2, TMEM222, LSM1, FBXO17, JMJD1C, NDUFS3, FRK, CD36, NTF3, CYP2R1, IFIT5, POLG2, CUBN, FOXD4, TRIP6, C3orf49, CCNE1, ELK3, LYRM1, MRPL14, EDEM3, LRRC34, MGRN1, MKRN1, FITM2, MRPL23, ADO, ITPR2, PHETA1, MIER3, CPSF3, CDKN1B, TET1, SYT1, MRTFB, RBM24, SLC8A1, GADD45GIP1, RPS26, COPRS, PIGV, ZNF335, TMEM165, AKNA, GPATCH2, COL4A1, MYH9, DLX5, WNT2B, ARFGEF2, AAMDC, MRPL55, FAM76B, NR2F2, LMF1, GIMAP5, SRRM1, FERMT2, ASXL3, TIE1, STRN3, PCDH17, ETS2, ZC3HC1, NPNT, GAB2, PLEKHH1, SMARCD1, ANGPT2, DCP1B, ENPP2, CEP152, UBE2E3, STRC, FOXC1, MAD2L2, SDHA, TOP3A, SCN8A, REEP3, TEPSIN, FNDC3B, PRL, IRAK1BP1, LSP1, UBXN7, PRXL2A, GUCY1A2, SNAP25, DOCK8, ERG, CENPW, SPATA2L, GRB10, ADGRL4, TMEM176A, SPTSSA, MAP6D1, MEX3C, CACNB2, KLF5, SIRT4, STK32C, PTH1R, BAG5, GAN, IGF2, ARNT2, CALCRL, GNGT2, LXN, GAPT, MRAS, BTN3A2, ANKRD46, SLC5A4, YEATS4, NBEAL1, FBXO38, FAM91A1, SLC14A2, AEBP2, ANKRD36C, NFKB1, METRNL, RNF168, SGIP1, RFTN1, WBP4, ZSCAN16, ELF1, RAPGEF3, PRADC1, SEC14L1, MRPS6, MECOM, THADA, MSI1, NBN, MKKS, MAP3K1, CYB561, MEF2C, TFDP1, ORM1, RANBP17, ANTXR1, TRIB1, ADAMTS8, MESD, TXN2, SEMA4G, MYO15A, ZNF358, H2AZ2, ZNF831, CENPV, STN1, CCDC178, ARHGAP42, PRDM6, ARAP2, TRIM47, SLC35F6, ZFP36L2, CDK1, NEK10, SCMH1, RPS28, MYB, SLC24A3, ANO1, UBE2D3, TASOR, OXA1L, LRIG2, PLEKHH2, TMEM221, PMF1, TDO2, SMNDC1, VLDLR, TBX2, CASR, PLEKHG1, SNX24, CLIC4, CDKAL1, QKI, PALM2AKAP2, ASGR2, CTSZ, TSPAN1, ANKDD1B, IRX1, SNX31, PDLIM5, APOLD1, SAMD5, AGPAT4, ZFHX3, ABHD17C, SNF8, XPO1, TRIM36, TYR, RASA2, RELA, METTL21A, CTSD, DCBLD1, THOC7, ZBTB46, CFAP43, CDK11A, TBX4, AQP11, PDGFRL, SPINT1, GAPVD1, AGAP9, IPO11, ULK4, NDFIP1, COX14, C1GALT1, TMEM131, TRIM32, LCORL, TIAL1, UPF3A, SEC11A, TSC2, RNF169, GJA1, CACNA1D, MTAP, SMOX, MDK, ZFPM2, STK33, SLC22A4, NOD2, TTN, CHMP4C, TNS1, SLX4IP, STIM2, RND1, KANK2, DNER, KIAA0040, MDM4, RRP1B, CHRNB1, SLC27A6, PAPPA, BRD7, PBX1, GRINA, ACP2, PRSS53, VWA3B, KLF7, EPC1, TCIRG1, LFNG, SLC35E2B, BMAL1, TCF7L1, MRPS14, WARS2, NOX4, MAP3K20, RHOT2, POLI, HERPUD2, APOC3, RBM47, KLHL38, RAB3C, ZFAND1, THSD4, DDHD2, COX19, TEX2, POC1B, MCC, ACE, TIGD2, THEM6, PXMP4, COG2, PREX2, NCOR2, FBN1, PFKFB2, SDCCAG8, CHAC1, ANK3, DDI2, RPUSD2, MAP3K10, EBF2, TBC1D19, UNCX, STIL, HAUS8, OAF, CD180, MAML2, DNAJC27, PIK3R1, ADAM17, LRRC10B, ZBTB38, DGKB, OSBPL9, CDK2AP1, HSPA4, SBF2, TRIM13, BNIP3, MAD1L1, CCND1, GNB4, SFR1, TNNT3, NTN4, LYZ, LGR4, PEX3, OCIAD2, FOXD2, CHKA, CLOCK, TRIM38, USP34, WDR12, GPD1, FGR, EIF5, BCL2, ADK, GUCY1A1, HOXB7, CWF19L2, WDR7, CD96, WDR73, GOPC, NAGPA, LDLR, AP5B1, ARHGAP15, MRPS31, DNAAF8, RASIP1, URI1, ERAP2, GPBP1, PINX1, DNAH12, PHOSPHO1, ZNF100, C12orf75, ADRA1A, SLC25A37, AMBRA1, CLCN6, PER3, NSG2, ZNF462, SHROOM3, VPS18, ARHGAP29, PACRG, CEP120, AXL, CYTH1, AKR1B15, ANKH, PNMA2, STARD6, JHY, FADD, KRT8, SCAMP1, ARHGDIB, PRDM8, ZNF263, ACVR2A, COX8A, PTPN3, JARID2, ENPEP, NAV1, SURF1, TREX1, FOXP1, BCKDHB, FAAP20, THBS2, NAA16, HELLS, ANO8, MRPL52, MUSK, ERLIN1, MYNN, PPDPF, FAM162A, CNTN3, CHRNA5, PRKCE, RAPGEF4, COL17A1, ELOVL6, PTP4A3, RSL1D1, GPR137B, LHFPL2, UMODL1, LGALS3BP, HSP90AB1, SORCS3, SEC31B, AXDND1, MED22, TRPC4, PARN, PKHD1, GPR137, HIPK2, RHCG, CLCNKA, CYP2C18, PDE1A, FGF5, ASIC4, CREB3L4, SOCS2, DCAF4, JMJD7, CFAP36, PUM2, LDAF1, IFT38, LRRC32, JRKL, FAM219B, GNA12, MAPKAP1, MED13L, CADM2, DUSP6, TAMM41, CALB1, FBF1, NCALD, CREB3L1, ZNF391, NKD1, SELENOK, SLK, HECTD4, FBN2, HRCT1, PNPT1, FOXC2, PPM1B, RNF4, PKP4, LRPPRC, CYP1A1, USP38, FEM1A, TBX15, KLF2, PRKAA2, ZFP91, NDUFB2, HOXA5, WASL, HNF1A, SLC25A16, HHIPL1, SECISBP2L, ADRB1, TSHZ1, ESRRG, MAP2K1, ATP12A, ADAMTS9, PARP4, DOCK3, CD247, CACNA1C, HDAC4, SLF2, MEX3A, ST3GAL5, SLMAP, PELP1, NUP93, TSHZ2, SLC7A1, HSD17B6, RGMB, ENTPD4, HIVEP3, PHLPP1, XAB2, NAA60, CIMIP2C, NEURL1B, CTDNEP1, TRDMT1, OXNAD1, YEATS2, WAC, OCIAD1, MTHFD1L, SHC4, AIG1, LAMC2, FOLH1, ARHGAP24, MMP26, CLASRP, CITED2, ATP10A, STX10, APEH, CDC5L, GMPPA, DCLK2, ZBTB24, ZNF783, UQCC2, OSR1, LIN7C, ESR1, UFSP1, FBXO36, AQP4, IBA57, HTRA1, EML1, ISL1, KNSTRN, TSHZ3, STEAP1, SKAP1, NPR3, RPL6, ALDH3B1, DTHD1, SLCO3A1, MICU2, ATP9A, LEF1, ZPR1, HDAC9, ITGA9, P2RY2, CYTIP, ZKSCAN1, TFAP2B, ARHGAP44, TCF4, BCAR1, ADM, CBFA2T2, MKLN1, ZNF704, TMEM163, COL21A1, TAF6, MANBA, CCNYL1, PLCB1, TBX3, AP4S1, PDE10A, MTMR7, ADCYAP1, RSRC1, GPR20, YES1, ARL6IP4, UGP2, CAND1, PCNX4, ATP13A1, TWIST2, FAM163A, PRKD3, PIEZO2, C17orf75, FAM47E-STBD1, PDCD11, PLA2G4B, UBASH3B, SENP2, DIMT1, FOSL2, TP53INP1, BEND7, OGFRL1, SEMA3C, SMARCAD1, CARF, CRIP3, UCKL1, SLC5A3, PLEKHA7, ARMS2, RALGPS1, SV2B, PPFIA4, SLC16A1, TSNARE1, NEDD4L, ZBTB43, TP53BP1, HOXC6, PPP1R15B, FCMR, FDFT1, TUBB1, TEX14, WNT3, MAP3K13, ZCRB1, ZNF365, LMOD1, SHBG, HOXC8, COL4A2, MEF2A, MICAL3, CALCA, METTL15, SKAP2, ALS2CL, NCR3LG1, GSPT1, FUBP1, HERC3, SLC11A2, MXD3, COBLL1, HDGFL3, CYP2U1, MOV10, CH25H, DBR1, WEE1, FGD5, NFATC4, KANK1, TSPAN2, LRP5, NR2F6, HTR4, ARL15, CACNA2D4, SETBP1, C1orf21, PRELID1, C22orf31, ZNF589, RPL27A, NRIP1, MT1H, CETN3, YWHAH, SOS2, GPX1, MED19, ERI1, RHOB, DNM3, CPEB4, CLP1, NTN5, SLC12A5, GAS2, NR3C1, DEPP1, CALHM2, GTF2E2, GRHL2, CFL1, TENT5A, BRSK2, ARHGAP25, ARHGEF10, MFSD6, ZZEF1, IGFBP3, PREX1, TOX4, CHD8, POFUT4, TGFB1, DPF3, PHYH, PSMD7, ACTMAP, PIK3R3, CFAP54, SH3PXD2A, TNKS, PDXK, BTBD3, SWAP70, RYK, GLI2, NSF, EEF1A2, KCNK5, NDUFA7, ALG9, SUCO, BDNF, HSD17B14, SNX8, TM6SF1, NEXN, SETD9, IP6K3, SLC9A3, FES, GIMAP8, PRDM16, ZNF672, PHLPP2, ARHGEF25, RASGRF1, BAMBI, BLOC1S5, CAP2, FAM43A, LDAH, MAPK4, RNF25, H2BC15, CDH13, STMN3, NPAS1, CABCOCO1, GIMAP7, GRB14, PAX6, KDM4B, PRMT9, PEX11A, P2RY6, INSR, ARHGAP32, GIMAP4, BTBD10, CASP9, DGKG, CTSO, ABCB8, GATAD2B, IL17RB, GYS1, RNF40, DES, SHKBP1, MICAL1, MTRFR, CACNB3, BLOC1S3, NFKBIE, TMEM229B, NTHL1, CDC37, ETNK2, TBX18, STYX, MTHFSD, FAM178B, VGLL4, PDE3A, SDHAF2, UBL3, BRMS1L, ZNF174, ZNRF3, RRAD, PANK2, BANK1, ZNF165, ABLIM3, ALDH2, ATG7, ANAPC5, MR1, PRKCZ, SVEP1, SLC39A5, CCDC141, ACTN1, FGF18, EIF2AK4, TPRA1, PPP2R2D, DYNLT2B, PLEKHF1, MERTK, C19orf47, MADD, LARGE1, RAB3D, CMPK1, MBNL2, SYNE1, PCSK2, NMB, COX4I2, ACVR1C, CLN8, HSF2BP, SLC35F1, CHDH, USP36, MRC1, PEX26, RELT, FIP1L1, GMDS, TTC1, JCAD, CAPG, PEX14, SLC17A4, RBM6, CES2, CEBPZ, BORA, NGF, PLCG2, XPR1, SLC2A12, NSUN7, GBP3, RBM33, SMIM22, TTC39A, MILR1, SOX5, PLCXD2, SENP7, MYOZ1, PLK2, RABGGTA, SRR, SERP1, BCL2L1, DMAC2L, DPYSL2, WNT9B, RAPGEF5, CEP85L, PDE5A, FGGY, ATG9B, SAYSD1, DENND2B, LRRC8C, SOX6, MME, HEATR5B, TERF2, RGS6, ITGB5, UMOD, NAB1, LMOD2, OR51E1, ELP4, AKAP13, DSTN, QTGAL, ADAMTS3, MAST1, TCEA2, NACAD, EPAS1, LANCL1, KDM2B, BICC1, PCDH18, AMPD3, CLINT1, ATP13A3, MLXIPL, ATP2B1, UBE2E2, OXER1, POSTN, SLC22A5, PPM1A, UFL1, COQ5, ACMSD, DENND6A, MAST4
Column: 13073_2025_1472_MOESM1_ESM.xlsx-Table_S10-HGNC_symbol_protein; 13073_2025_1472_MOESM1_ESM.xlsx-Table_S10-exposure

Paper: PMC12079859 (part 1 of 2)
